Gene lists read by software from the paper's tables and supplementary files (Rummagene). Names were converted to human gene symbols, whatever the organism studied; row order is not kept.

Genes (106): ABCC3, ACSL1, ALPL, APOA1, ARG1, BCAT1, BCL2L1, BFSP1, BMF, BMP1, C1RL, CALU, CBLN2, CCL2, CD63, CDKN2A, CHD5, CLTB, CMKLR2, COL6A2, CXCL1, CXCL6, DDR2, DDRGK1, DHRS3, DSE, EHD2, ENPP2, EPPK1, F10, FBLN5, FNDC3B, FSTL3, HERC5, HES4, HGSNAT, HPSE, HSD17B14, HSPA6, IFI44, IGFBP7, IL12A, IL32, ING1, IRF3, ISG15, ITGA7, KCNC4, KIAA1671, KLHL3, LCAT, LMO2, LOXL2, LTBP2, LYST, MANBA, MAPK14, MFSD6, MT2A, MVP, NLRP3, NOL3, NPTXR, NRAS, NUP210, NUPR1, OLFML2A, PDGFC, PDLIM5, PEBP1, PLOD3, PRDX1, RAB9B, RHBDL1, RMDN2, SCARA3, SERPINF1, SHC1, SHC2, SLC15A2, SLC20A1, SLC25A20, SLC2A1, SLC2A10, SLC39A14, SLC44A2, SLC6A15, SLC9A7, SMAD3, SMARCB1, SPP1, SRRT, STAT5A, SVIL, TACC1, TGM1, THBD, TNFRSF10C, TNFSF15, TP53INP1, UBR3, VAV3, VSNL1, VWF, WDR37, ZBTB17
Column: 41392_2025_2279_MOESM9_ESM.xlsx-100_Random_UP-List_72_UP

Genes (104): ACLY, ADAM10, ADTRP, ALDH3A1, ANKRD9, APOL2, ARL8B, ATG2A, ATM, B3GNT2, BEGAIN, BMF, BRAF, BST2, C1QTNF6, CASP10, CCL2, CLTB, COL12A1, COL1A2, COL5A1, COL7A1, CPEB1, CPQ, CRLF1, CSPG4, CTHRC1, CXCL1, CXCL14, CYP1B1, DGAT2, DHCR24, DSE, ECM1, EML6, FILIP1L, FOLR3, HDAC11, HHEX, HLA-C, HLA-DMA, IFI30, IFNG, IGF1, IL12A, ITGA5, JDP2, KCNN3, KDM5B, KEAP1, KIAA1671, KPNA1, L1CAM, LCP1, LOXL4, LPP, MAMLD1, MAPK11, MAPKBP1, MMP13, MTURN, NLRX1, NPC2, NPEPPS, NPTXR, OPTN, OTUD1, OXTR, PNPLA7, POGLUT1, POSTN, PPL, PRELP, PSMB8, PTPRR, PTPRZ1, PVR, PXDN, RAC1, RB1, RPS29, RRAGD, RRAS, RSAD2, SCD5, SLC9A3, SMIM3, SORBS2, SPIRE2, SPOCK1, SPTBN1, ST6GALNAC2, SVIL, SYNPO, TGFBI, TIPE3, TMEM59L, TRIM22, UPP1, VAV3, VEGFA, WARS1, WDR37, WIPI2
Column: 41392_2025_2279_MOESM9_ESM.xlsx-100_Random_UP-List_73_UP

Genes (107): ACTN4, ADAM17, ADAMTS7, ADGRG1, ADM, ADM2, ARL4A, ARL8B, ATP5IF1, ATR, C1QL1, CALU, CCL2, CCL4, CDKN1A, CHPF2, CMKLR2, COL10A1, CSF2, DDB2, DGAT2, DHCR24, DNAI3, DPP4, ENO2, ENO3, FAM171A2, FCGRT, FICD, GAA, GALNT10, GBP2, GHR, GM2A, HEG1, HEPHL1, HIVEP3, HLA-C, HTR1D, IFI30, IGFBP3, IL10, IL23A, IL4, INSIG1, KEAP1, KMT5A, LAMC1, LEP, LRP1, MAPK8, MCAM, MFAP5, MMP2, MMP24, MMP9, MT2A, MUC1, NCF2, NGF, NINJ1, PAQR4, PARP9, PBXIP1, PCGF2, PDGFA, PERP, PIDD1, PNPT1, PPIF, PRICKLE2, PRKN, PROCR, PSG2, PTPRM, RAF1, RND3, RPS6KB1, SEMA6D, SERPINI1, SLC17A5, SLC20A1, SLC29A3, SLC2A1, STAT6, STK11, SVEP1, SVIL, SYNPO2L, TACC1, TAPBPL, THBS3, THRB, TIPE3, TPK1, TPM2, TRIM22, TRPM8, ULBP1, VASH1, VCAN, VIPR1, VSNL1, XAF1, XIRP2, ZMAT3, ZNF365
Column: 41392_2025_2279_MOESM9_ESM.xlsx-100_Random_UP-List_74_UP

Genes (108): ABCA12, ABTB1, ACTA1, ACTA2, ALPL, ARHGEF16, ATP6V0A4, BGN, C1S, CAV2, CDC42SE1, CDC50A, CEL, CHODL, CNOT12, CPEB2, DKK1, DSP, ELMOD1, ENDOD1, ENO3, ENPP4, ENTREP1, ETS2, EYA2, FAS, FOXA1, FOXO4, GADD45B, GALNT10, GPNMB, GSTM1, HBP1, HGSNAT, HKDC1, HLA-F, HSPA4L, HTR1D, ICAM5, IFI16, IFIT2, IFITM10, IGFBP5, IRF2BP2, IRF5, IRF6, KDM6B, KIAA0513, KPNA1, KRT17, L1CAM, LAT2, LDB3, LRP1, MAPK1, MFN2, MMP13, MMP9, MTOR, MVK, MVP, NBEAL1, NFKB1, NLRX1, NPR3, OTUD1, OXTR, PERP, PIK3IP1, PLAT, PLAUR, PPIF, PPM1H, PPP1R3C, PPP3CC, PRDX4, PSME4, PTPRZ1, PVR, RALGDS, RNF7, RRAGD, S1PR5, SAA1, SAMD12, SERPINB2, SLC29A3, SLC2A6, SLC52A1, SLC7A8, SMAD3, SPINT1, SRPX2, STAT5B, SVEP1, TAP1, THBD, TIAM1, TIMP2, TLR2, TNFSF10, TP53I3, TPK1, TRANK1, TRIM9, TSPAN9, UBD, ZC3H12C
Column: 41392_2025_2279_MOESM9_ESM.xlsx-100_Random_UP-List_75_UP

Genes (104): ACP5, ACTN4, ADAMTS7, ADAMTSL4, AGTR1, ANGPTL2, ANKRD1, APOE, ARHGAP24, ATP2B4, ATP6AP1, ATP6V0A4, B3GNT2, BAX, BHLHE41, BIRC3, BTBD10, BTG2, C1QTNF6, C1S, CCNO, CDC50A, CDKN1C, COL3A1, COL4A5, CPA4, CTSD, CXCL1, CXXC4, CYFIP2, DAPK2, DDB2, DHCR24, DHRS13, DPP4, DYSF, EBI3, ECM1, ERN1, ETNK1, EYS, FHL2, GAMT, GDF15, GDNF, HDAC11, HHEX, HSPA6, IGFBP4, IL12A, IL13, KAT2B, KCNN3, KRAS, LAMB1, LONRF2, LRCH4, MAOA, MMP2, MMP7, MMP8, MRC2, MTOR, MTURN, MUC1, MVK, MYL1, MYOZ2, OLR1, OPTN, PAPPA, PDXK, PGR, PLA2R1, PLAU, PML, PPM1H, PRKCH, PTCHD4, RHOA, RMDN2, RNF213, RORA, RRM2B, RUNX1, SLC20A1, SPINT1, SPON2, SQSTM1, STAT3, STC1, TFAP2A, TGFBI, THEM6, TMED3, TNFSF11, TRPM8, TSC22D3, TSPAN13, ULBP1, VAMP3, VCAN, WIPI2, WNT5A
Column: 41392_2025_2279_MOESM9_ESM.xlsx-100_Random_UP-List_76_UP

Genes (107): ABCA3, ACADVL, ACTBL2, ADAM10, ADAMTS4, ADAMTS7, ADAMTSL4, ADM, AKAP12, AKR1B1, ALDH1L2, AOX1, APOA1, ATF3, ATP5IF1, ATP6V1F, BCAT1, BEAN1, C1QTNF6, CALU, CCL1, CCL5, CHD5, COL10A1, CSPG4, CTDSPL, CXCL1, CXCL3, CYBRD1, DCBLD2, DIO2, DMRTA1, DUSP5, EFHD1, ENC1, EPN3, ETS2, FGFR2, FHL2, FN1, FRAS1, GPNMB, HCN3, HDAC11, HLA-DMA, HSPB8, INHBB, ITGA3, ITGB8, KLHL24, LIMK1, LTBP1, LYST, MMP10, MMP13, MT2A, MX1, MYL9, MYOZ2, NFASC, PARP9, PIK3IP1, PLA2R1, PLAU, PLOD3, PLSCR4, PNLIPRP3, PPARGC1B, PPP1R3C, PRDX1, PRKCD, PROCR, PRODH, PSG1, PTGDS, PTPRE, PTPRZ1, PXDN, RHOU, RMDN2, S100A4, SEMA6D, SERPINA3, SLC29A3, SLC7A7, SLC9A7, SLMAP, SOD1, SPINT1, SRPX2, ST8SIA5, STEAP3, SULF2, SVEP1, TAPBPL, THBS2, THBS3, TIMP2, TLCD2, TLL2, TMEM132A, TP53I3, TSLIG3A, TSPYL2, VWCE, XPO1, YPEL2
Column: 41392_2025_2279_MOESM9_ESM.xlsx-100_Random_UP-List_77_UP

Genes (105): ABTB1, ADAM10, ADAMTS5, ADAMTS7, ADCY6, ADM, ANGPT2, APLP1, APOL2, AQP3, BCAT1, BGN, BHLHE40, BID, BNIP3L, BOK, C1R, CAST, CBX3, CCL8, CCND3, CEBPA, CELSR2, CFD, CHD5, CHI3L1, COL3A1, CREG1, CXCL2, CXCL5, DIO2, DUSP5, EHF, EML6, ENPP4, ETNK1, EYA2, FASLG, FBN1, FHL2, FOXA1, G0S2, GALNT10, GATA4, GSN, H2AX, HADHA, HERC5, HLA-DMA, HLA-E, HSPB8, IFI30, IFNGR1, IGF1, IGFBP4, ITPR1, KCNC4, KDM6B, KLHL3, KMT5A, LAMB1, LAYN, LMNA, MAP1B, MATN2, MMP11, MMP15, MPZL3, MSC, NFE2L3, OLAH, OLFML3, OPTN, PBXIP1, PIK3IP1, PLD3, PPL, PRRT2, PTCHD4, PTGS2, PTK7, RALGDS, RALGPS1, RGMB, RHOA, RNASEL, SEMA3C, SEZ6L2, SLC44A2, SLC9A1, SNCA, SPHK1, SPTBN2, SREBF1, SYK, SYNPO2L, SYTL4, TAGLN, TFPI2, TLCD2, TLR2, TLR4, TMEM86A, VIM, WARS1
Column: 41392_2025_2279_MOESM9_ESM.xlsx-100_Random_UP-List_78_UP

Genes (106): ACADVL, ADCY6, ADM, ADM2, AGTR1, ANGPTL4, APOA1, BCL2L1, BCL6, BGN, C1S, CBX7, CCL2, CCL5, CD44, CDC42SE1, CDKN2AIP, CDS2, CHRNA9, CKB, CMKLR2, COL10A1, COL4A4, CPA4, CRIM1, CST3, CTDSPL, CTSD, CTSS, CYFIP2, DEPP1, DGAT2, DIO2, DOCK8, ECHDC2, ENTREP1, ETS2, FAM177A1, FBXO32, FN1, FOLR3, FOXO4, GAMT, GATA4, GLRB, IFIT2, IGF2BP2, IL6, IL7, INHBA, INSIG1, ITGA7, ITGB3, KDM4B, KIFC2, KLHL21, LEP, LRP1, LTB4R, MANBA, MAOA, MAP1B, MAP3K6, MAPK1, MAPK8, MDGA1, MICALL2, MSC, MT2A, MYL1, NOTCH1, NSG1, OLAH, PALLD, PDGFC, PI3, PIM1, PLEKHA4, PPM1H, QPCT, RAB6B, RBPMS2, RPS6KB1, SCARA5, SDC1, SHC1, SLC25A4, SLC31A2, SLC7A7, SLC9A1, SOD1, SOD3, SPARC, STAT5A, STC1, TBC1D9, THBS1, TMEM59L, TP53, TPM1, TRPM8, TSPYL2, TXNDC16, UBR3, ULBP1, ZMAT3
Column: 41392_2025_2279_MOESM9_ESM.xlsx-100_Random_UP-List_79_UP

Genes (107): ACER2, ACTA2, ACTN4, ADM, ALDH2, ANKRD9, ARFGEF3, ARG2, ARHGDIB, ATF5, ATOSA, ATP1A1, ATP6V1F, BCL2A1, BGN, BHLHE40, BHLHE41, BNIP3L, C1QTNF6, C1RL, CBLN2, CCL3, CCL4, CCN1, CCND2, CD44, CEBPB, CGAS, CHODL, CXCL8, CXCR4, CYBRD1, DCBLD2, DKK2, EDN1, EFHD1, EIF4A2, ENPP4, ESM1, EYS, FAM177A1, FGF1, FGF18, FSTL3, GABRQ, HGF, IDS, IGF2, IGF2BP2, INHBA, INPPL1, IRF3, IRF7, KAT2B, KLHL24, KMT5A, LCP1, LRRC32, MPZL1, MTURN, MVP, MYL9, NFKB1, NLRP3, NPC2, NPM1, OLFML3, PARP14, PBXIP1, PGR, PIK3IP1, PLEKHA4, PLEKHA7, PLEKHH2, POSTN, PRNP, PSG1, SEZ6L2, SLC25A4, SLC7A8, SMIM3, SNCA, SORBS1, SP110, SPATA18, SPTBN2, STAT5A, STAT5B, STAT6, STK11, SUMO1, TGFBI, THBS3, TLR4, TMEM59L, TNFRSF10C, TNFSF11, TOMM20, TP53I3, TSPAN10, ULBP2, VIPR1, VSNL1, WNT5A, XBP1, XPO1, ZNFX1
Column: 41392_2025_2279_MOESM9_ESM.xlsx-100_Random_UP-List_80_UP

Genes (105): ACADVL, ACP5, ACSL1, ACTN1, ADGRG1, AGT, AGTR1, ALDH2, APOL1, ARFGEF3, ARHGDIB, ARL6IP5, ATM, ATP1A1, BNIP3L, BRAF, BSG, CA11, CBX7, CCL11, CCND3, CCNO, CD177, CD63, CD99L2, CDC42SE1, CDKN2B, CLIP3, CSPG4, DPP4, EIF4A2, ENTREP1, ESM1, EYS, FNDC4, FOXO1, GATA4, GLRB, GPNMB, GPRC5A, ICAM5, IFI30, IL2, ING1, IRF7, ITGB4, KCNC4, KRT7, LAT2, LDAF1, LDLR, LIF, MAP3K6, MAP3K9, MCAM, MEGF6, MMP10, MMP24, MUC1, MYH9, NFKB1, NGF, OPTN, PALLD, PAPPA, PARD6A, PCSK5, PLA2R1, PMAIP1, PNLIPRP3, PRKAB2, PSMB8, PTPRE, RAB9B, RAF1, RALGDS, RAMP1, RMDN2, RPS6KA6, SAA1, SCARF1, SCD5, SENP5, SLC25A20, SLC29A3, SNCA, SOCS1, SORBS1, SRPX2, ST6GALNAC2, STAT5B, STK11, TACSTD2, TGFBR2, THBS2, TIMP1, TMED3, TRIM29, TRIM9, ULBP1, WDR26, XIRP2, YPEL2, ZDHHC1, ZNFX1
Column: 41392_2025_2279_MOESM9_ESM.xlsx-100_Random_UP-List_81_UP

Genes (108): ACOT7, ADAM17, AHR, APOA1, APP, AQP3, ARHGAP24, ARHGEF16, ARHGEF25, ARL4A, ATP6V1F, C1S, C3, CCL20, CDC42BPG, CDK18, CDKN1A, CES3, CFI, CLPTM1, CSTB, CTHRC1, CXCL2, CXCL3, CYBRD1, CYP26B1, DDR2, DIO2, DMKN, ECM1, EDN1, ENTREP1, FAM177A1, FKBP10, FNDC1, GDNF, GOLGA8A, HAVCR2, HDAC11, HIVEP3, HLA-E, HLA-F, HSD3B7, ICAM1, IDS, IFI30, IFITM1, IGFBP2, IL12A, IL1A, IL1RAP, IL4, JAG2, KIAA0513, KRT7, LFNG, LRP1, LRRC32, MAP2K1, MICALL2, MTURN, MYO1D, NLRX1, NPR3, NRBP2, NTN1, OLAH, OLFML3, PALLD, PAQR7, PBXIP1, PDGFB, PF4, PHOSPHO1, PLAT, PPM1H, PRKN, PROCR, PTPRZ1, QPCT, RB1, RND3, RUNX2, SCD5, SERPINB2, SIPA1L2, SLC17A5, SLC44A2, SLC7A8, SMIM3, SOCS1, SOD1, SPATA18, ST8SIA5, STK11, SULF2, SVIL, TENM2, TMEM59L, TP53, TP53INP1, TPM1, TSPAN9, ULBP1, VSNL1, WDR26, ZBTB17, ZC3H12C
Column: 41392_2025_2279_MOESM9_ESM.xlsx-100_Random_UP-List_82_UP

Genes (107): ABCA1, ACTC1, ADTRP, AGRN, ALS2CL, AMPD3, ARG2, ATG9A, ATP2B4, ATP6V1G1, BMP7, CAVIN1, CDKN1B, CEL, CELSR3, CES3, CGAS, CHD5, CHPF2, CNOT12, CRABP2, CRIM1, CRLF1, CRYAB, CSF3, CST3, CXCL11, CXCR4, CYB561A3, DDIT4, DKK1, DNAI3, DSE, ECHDC2, EFHD1, EHF, EML6, FLNC, FOLR3, FOXO1, G0S2, GALNT12, GRK4, HES4, HPCAL1, HSPB1, HTR1D, IGF1R, IGFBP2, IRF3, ISG20, ITGA3, KCNC4, KDM6B, KIAA1671, KLHL5, LAMC1, LOXL4, LTB4R, MAMLD1, MAN2A1, MCOLN1, MFAP5, MFN1, MICB, MSLN, MT2A, NCF2, NINJ1, NIPAL4, NR3C2, OLAH, OSBPL1A, PARD6A, PCSK1N, PLA2R1, PLAU, PLOD3, PNPT1, PPARGC1B, PRICKLE2, PRNP, PRRT2, RAB1A, RALGPS1, RASSF5, RDX, RHOA, RORA, RRM2B, SETD3, SEZ6L2, SLC16A3, SLC20A1, SLC2A1, SLC48A1, SOD3, SYTL4, TGFB1, TGFB2, TGFBR2, TNFSF11, TRIB1, UBA7, ULBP1, WNT5A, ZNF365
Column: 41392_2025_2279_MOESM9_ESM.xlsx-100_Random_UP-List_83_UP

Genes (107): ACLY, ACTA2, AGAP3, APLP1, APOD, APOE, ARHGAP24, ATP6V0A1, ATP6V0E2, BCL2L2, BEAN1, BOK, CBLN2, CCL1, CCL4, CDKN1C, CELSR2, CMKLR2, COL10A1, COL15A1, COL7A1, CPA4, CXXC4, CYP26B1, DDRGK1, DDX49, DNASE2, DOCK9, DUSP5, EBI3, ECHDC2, EFEMP2, ELMOD1, FADS3, FAM171A2, FGFR3, FOXO4, GAA, GBA1, HEPHL1, HGF, IFI6, IGF2BP2, IL10, IL1RAP, ITGA5, JAK2, L1CAM, LAMC1, LGALS3BP, LIMK1, LRRC32, MAP3K9, MATN2, MCAM, MEGF6, MEOX2, MFN1, MMD, MMP2, MRC2, MSLN, MYH9, MYLK, MYO1D, NFASC, NLRC5, NPPA, NUPR1, OAS1, OLR1, PF4, PGR, PI3, PMEL, PNPT1, PRKCD, PSAP, PTK7, PTPRZ1, PTX3, QPCT, RBL2, RNF213, RPS29, RPS6KA6, RRM2B, RUNX1, SCARA5, SENP5, SLC16A3, TAPBPL, TGM2, TLCD2, TLR4, TMEM86A, TNFRSF10C, TNFRSF10D, TOMM20, TP53INP1, TRIB1, TXNIP, UPP1, VCAN, VSNL1, YPEL2, ZDHHC1
Column: 41392_2025_2279_MOESM9_ESM.xlsx-100_Random_UP-List_84_UP

Genes (108): ABCA3, ACTN1, ADAM10, ARL4A, ARL8B, ATOSA, ATOSB, ATP2A3, ATP5IF1, ATP6V0A1, ATP6V0A4, BCAT1, CCL1, CEBPA, COL12A1, CPEB2, CTSZ, CXCL1, DHRS3, DOCK9, ECHDC2, EIF4A2, FOLR3, FSTL3, GDF15, GHR, GSN, HEG1, HEPHL1, HMGA2, HPCAL1, HSPA6, HTR1D, IFNGR2, IL1RN, IL2, IL7, INPPL1, IRF1, IRF3, JAK2, KEAP1, KIAA1671, LAT2, LCAT, LGALS3BP, LIF, LMO2, LRCH4, LRP1, LRRC32, LTB4R, MAP1B, MMP2, MMP3, MMP7, MPZL1, MSLN, MYOZ2, NAPA, NFASC, NPM1, NRCAM, OASL, OXTR, PMEL, PML, POFUT2, PPP3CC, PROCR, PSG1, PSME4, PTGDS, PTGS2, PTPRR, RAB1A, RND3, RUNX1, SAT1, SCNN1D, SEMA6D, SLC25A29, SLC25A4, SLC52A1, SLC6A15, SLC7A7, SORBS2, SPIRE2, SRPX2, SRRT, TBC1D9, THBS3, TLCD2, TLR2, TNF, TNFAIP3, TP53, TP53INP2, TPK1, TRIM29, UBR3, UPP1, VAMP3, VIPR1, VSNL1, WNT3, XAF1, XBP1
Column: 41392_2025_2279_MOESM9_ESM.xlsx-100_Random_UP-List_85_UP

Genes (107): ACOT7, ACP3, AGRN, ALDH2, AMPD3, AOX1, APOE, ARL4A, ASIC3, ATG2A, BCORL1, BMF, CCL1, CCL11, CDC42, CDKN2A, CELSR3, CHPF2, CMKLR2, COL1A2, COL6A1, CREG1, CSF1, CSRP1, CTSZ, CXADR, CXCL14, CXCL2, CXCL3, CYGB, CYP1B1, DDIT3, EFHD1, EMP2, ENDOD1, ERG, ETS2, FGF2, FNDC3B, FNDC4, FSTL3, GPR155, GPRC5A, HLA-C, HLA-F, HMGA2, HPSE, HSD3B7, IFI30, IRF3, KDM4B, LDLR, LFNG, LGI2, MAP2K1, MATN2, MICA, MPZL1, MTURN, NAPA, NPC2, NPPA, NR3C2, NUP210, OAS2, OSBPL1A, OTUD1, OXTR, PDE4C, PERP, PF4, PLEKHA4, PLEKHH2, PMEL, PNPT1, PPP1R3C, PRKN, PRRT3, RGMB, RHBDL1, RHOA, RMDN2, RNF144B, RPE65, RRAS, SAMD9L, SENP5, SGSH, SLC15A2, SLC31A2, SMIM3, SPIRE2, SPOCK1, SPTAN1, STAT1, STAT3, STAT5B, STC1, SYTL4, TENM2, TLR2, TMEM229B, TSPAN13, TSPAN9, TXNRD1, VAMP3, VGF
Column: 41392_2025_2279_MOESM9_ESM.xlsx-100_Random_UP-List_86_UP

Genes (105): ACE, ACTC1, AHR, AKAP12, ASIC3, ATF3, ATP1A1, ATP6V0A4, CAV1, CBLN2, CCND3, CCNG1, CD44, CD63, CEL, CELSR3, CLTB, COL1A2, CPEB2, CSF1, CXCL9, DCLK1, DDIT3, DHCR24, DKK3, DST, ENO2, EPSTI1, ERBB2, ESM1, FLNC, FST, GAA, GDNF, GOLGA8A, GOT1, HLA-A, HSPA4L, HSPA9, HSPB7, IFNGR1, IFNGR2, IL7, IRF9, KCNH3, KLHL3, KLK3, LRCH4, MFAP5, MGP, MICALL2, MPZL1, MRC2, MSC, MSLN, MX1, MYL1, NCF2, ORAI3, PARD6A, PARP3, PMAIP1, PPP1R3C, PRICKLE2, PRKAB2, PRKCD, PRRT3, RAB11FIP5, RELA, RNASEL, RPE65, SAA2, SCARF1, SCNN1D, SEL1L3, SERPINE1, SGPP2, SLC25A4, SLC2A10, SLC4A11, SLC9A1, SMAD3, SPATA18, SPON2, SQLE, STAT1, STAT5A, STEAP3, STK11, SUMO2, SYNPO2L, TACSTD2, TAPBPL, TFPI2, TGFBR3, THBD, TLR2, TMEM59L, TNFRSF21, TP73, VWF, WIPI2, ZMAT3, ZNFX1, ZYX
Column: 41392_2025_2279_MOESM9_ESM.xlsx-100_Random_UP-List_87_UP

Genes (107): ABI3BP, ACTN1, ADAMTS7, ADGRG1, AHR, ALDH1A3, ALDH2, ALDH3A1, ALOX5AP, ALPL, ARG2, ATF3, ATF5, ATP13A2, BAX, BBC3, BFSP1, C1QL1, C1RL, CCL20, CCND2, CD44, CD99L2, CDC42, CHD5, CHPF2, COL6A1, CSPG4, CXCL11, CXXC4, DDIT4, DSP, EGR2, ENC1, EPN3, FBXO32, FILIP1L, FOXA1, GALNT18, GBP2, GPR155, HADHA, IGFBP1, IL32, JAK1, KCNH3, KDM4B, KDM6B, KMT5A, LDB3, LEP, LMO2, LRRC32, MAP1LC3A, MMP8, MVP, MYL1, MYOZ2, NRCAM, PALLD, PARP9, PDGFC, PHLDB1, PIDD1, PLD1, PLOD3, PMEL, PMEPA1, PSG1, RAB39B, RHBDL1, RNF213, RRAGD, RRM2B, S100A13, SAMD9L, SERPINA3, SERPINB2, SETD3, SLC25A4, SLC2A1, SLC52A1, SLC6A15, SLC9A7, SLCO2B1, SLMAP, SMAD3, SORBS1, SQSTM1, STAT1, STC1, SUMO2, SVIL, SYNPO2L, TAP1, TAPBPL, TBC1D9, TLL2, TLR4, TNFRSF1A, TSC22D3, TSLIG3A, TXNIP, VGF, ZBTB7C, ZC3H12A, ZSCAN18
Column: 41392_2025_2279_MOESM9_ESM.xlsx-100_Random_UP-List_88_UP

Genes (106): ACOT7, ACTA1, ADAMTSL3, ANGPT2, APOL2, ARL4A, ATP2A3, B3GAT1, BEGAIN, CAST, CAVIN1, CCL1, CDC42BPG, CDC50A, CDKN1B, CDKN1C, CDS2, CERS1, CHD5, COL4A2, COL4A5, COL6A2, COX17, COX6A2, CRABP2, CRIM1, CRLF1, CRYAB, CTHRC1, CTSD, CXCL1, CXXC4, CYB561A3, CYBB, CYP1B1, DDB2, DHCR24, DUSP5, E2F7, EFEMP2, EIF4A2, EML6, EPPK1, EYA2, FAS, FLVCR2, FN1, FNDC1, GADD45G, GBP1, HES2, HHEX, HLA-B, HLA-E, HLA-F, HOPX, IDS, IFNGR1, IGF2, IGFBP3, IGFBP4, KLHL3, LAMA5, LDAF1, LGALS9, LOXL4, MAP2K1, MAPK11, MCAM, MCOLN1, MVP, MYL1, NPR3, NR3C2, PDGFB, PI3, PLSCR4, POFUT2, PPL, PPP1R3C, PRDX4, PSG2, PXDN, RAB1A, RAB6B, RAB7A, RASEF, RBL2, RCAN1, REPS2, RRAS, S1PR5, SLC31A2, SLC48A1, SORBS1, SPTAN1, SYK, TBX21, THEM6, TLCD2, TLR2, TMEM86A, TP53I3, TP73, ZBTB7C, ZSCAN18
Column: 41392_2025_2279_MOESM9_ESM.xlsx-100_Random_UP-List_89_UP

Genes (108): ACP3, ADAM17, ADAMTS4, AKR1B1, ALS2CL, APLP1, ATG2A, ATG9A, BCL2, BHLHE40, BTK, CAST, CAVIN1, CCL1, CDC42, CDIP1, CDKN1B, CDKN1C, CEBPB, CERS5, CMYA5, COL4A5, COL8A2, COLEC12, COX17, CPQ, CXCL16, DNAI3, DYSF, EHD1, ENO3, ENPP4, EPN3, ERN1, ETS2, FAM234B, FBXO32, FGFR2, FHL2, FN1, FOXO4, FTH1, GBP2, GPRC5A, H2AX, HAVCR2, HKDC1, HTRA3, IFNG, IGF1, IGFBP5, IGFBP7, IL1RAP, IRF9, KDM4B, LAMB1, LAT2, LDHA, LRP1, LTBP2, MAN2A1, MAP3K6, MMP11, MUC1, NOL3, NOTCH3, NPPC, NTN1, OAS1, OASL, PDGFC, PDLIM5, PLAT, PLAU, POSTN, PPARGC1B, PPIF, PSMB8, PTPRM, RAB1A, RHBDL1, RHOA, SAT1, SCARA5, SDC1, SDF2, SEL1L3, SERPINI1, SIPA1L2, SLC26A2, SLC7A7, SLC9A1, SMARCB1, SPON2, SQLE, STX4, TBC1D9, TGFBR2, TGM1, THBS1, THBS2, TLR3, TNFAIP3, TNFSF15, TP53I3, TRAF1, VEGFA, WDR37
Column: 41392_2025_2279_MOESM9_ESM.xlsx-100_Random_UP-List_90_UP

Genes (107): ACTBL2, ACTN1, ADAM17, ADAMTS4, ADAMTSL4, ADM, ADTRP, AKR1B1, ANO2, AOX1, ARL4A, ATP2B4, B3GNT2, BAK1, BCL6, BHLHE41, BMP2, C1RL, CASKIN1, CAST, CCL4, CGAS, COL4A1, CPA4, CTSB, CXCL8, CYB561A3, DCBLD2, DDRGK1, DGAT2, DKK1, DKK2, DUSP5, ENO3, EPN3, EYS, FGF1, FOXO4, GADD45A, GALNT12, GATA6, GBE1, GLRB, GSTM1, HOPX, HSPB1, IDUA, ING1, JAG2, JAK2, KCNH3, KLHL21, KLHL5, LAMB1, LAYN, LGI2, LOXL4, LTB4R, LYST, MAP2K3, MATN2, MDGA1, MMP11, NAPA, NFAT5, NMRK1, NPR3, OLR1, PARP14, PDGFA, PLK3, PPBP, PRKCH, PTCHD4, PTGDS, RAB40B, RAB9B, RASEF, RASSF5, REEP2, RPS28, SDF2, SGPP2, SLC20A1, SLC25A20, SLC25A29, SMPD3, SPHK1, SRPX, STAT5A, STAT5B, SYNPO2L, SYTL4, TACC1, TACSTD2, TAPBPL, TENM2, TLR4, TNFAIP3, TSPAN13, TXNRD1, VIPR1, WDR26, YPEL3, ZC3H12C, ZMAT3, ZNFX1
Column: 41392_2025_2279_MOESM9_ESM.xlsx-100_Random_UP-List_91_UP

Genes (105): ACADVL, ADM2, AKAP12, ANKRD1, APOD, BCL2, BST2, BTBD10, CCDC80, CD177, CDKN1B, CDKN2B, CHRNA9, CLSTN2, COL4A4, CPQ, CRIM1, CTHRC1, CTNNB1, DDB2, DDIT3, DEPP1, DKK2, EFEMP2, EHF, F10, FCGRT, G0S2, GADD45A, GHR, GPRC5A, GRK4, HPSE, IFI16, IFI30, IFITM1, IFNG, IFNGR2, IL1B, ING1, ISG15, JAG2, KCNN3, KEAP1, KIAA0513, KLHL24, KLK3, L1CAM, LARP6, LDLR, LOXL2, MAMLD1, MAN2A1, MAP2, MAP3K7CL, MAPK14, MEGF6, MMP15, NCF2, NIPAL4, NPR3, NRCAM, NUP210, PABPN1, PARP14, PBXIP1, PCSK5, PIM1, PLAU, PLAUR, PLD3, PLEKHA4, PLEKHH2, PLK3, PLOD1, PNLIPRP3, PPARGC1B, PPP1R3C, PRICKLE2, RASD1, RDX, REEP2, RELA, RHBDF2, RORA, RRAD, RRAS, RRM2B, SLC7A8, SPARC, SPHK1, STAT5A, SYK, SYTL2, TGFBI, TGM2, THEM6, TNFRSF10D, TRAF1, TTC29, VAMP3, WDR26, YPEL3, ZBTB7C, ZC3H12C
Column: 41392_2025_2279_MOESM9_ESM.xlsx-100_Random_UP-List_92_UP

Genes (107): ABCC3, ABI3BP, ABTB1, ADAM17, ADM2, AHNAK2, ALOX15B, ARL6IP5, ATF3, ATP2B4, ATP6AP1, ATP6V0A1, ATP6V1G1, ATP6V1H, BAX, BIRC3, C3, CAMK2B, CBX3, CD99L2, CDC50A, CEBPB, CLSTN2, CLTB, CSTB, CXADR, CXCL2, CYBB, DRAXIN, EGR2, EPSTI1, FICD, FNDC3B, GALNT10, GBP2, GOLGA8A, GPR155, GPRC5A, HDAC11, HES4, HGF, HHEX, HLA-A, HLA-F, HSD3B7, HSPB8, IFI44L, IGFBP2, IL7, INHBB, ISG15, ITGA7, ITPR1, KAT2B, KIAA1671, KLHL3, LAYN, LCAT, LDLR, LMO2, MAP2K2, MAP3K6, MAPK11, MAPK3, MICA, MPZL3, NCF2, NID1, NMNAT2, NOL3, NOS2, NRBP2, PADI2, PDGFA, PDGFB, PDLIM4, PERP, PIK3IP1, PLD3, PNLIPRP3, PNPLA7, PPIF, PPM1H, PRICKLE2, PTPRE, PVR, RCAN1, REPS2, RHBDL1, RRAS, SAA1, SAT1, SCARA5, SCARF1, SLC9A1, SLCO2B1, SOD3, SPTBN1, STAT1, TAP2, THBD, TRIM29, UBD, VASH1, VIPR1, XAF1, ZSCAN18
Column: 41392_2025_2279_MOESM9_ESM.xlsx-100_Random_UP-List_93_UP

Genes (104): ABCA12, ABCC3, ACTA1, ADAMTSL4, AGT, ALDH1A3, AMPD3, ATP6V0A1, ATP6V1G1, BGN, BMP4, CAV2, CCL2, CCL7, CDC42BPG, CDS2, CHD5, CHEK2, CNTNAP1, COL12A1, COL4A1, CPQ, CTDSPL, CTSZ, CXCL1, CXCL2, CXCL6, CYGB, DAPK2, DDIT4, DDRGK1, DSP, EBI3, EMP2, EPN3, F10, FAM171A2, FAM3C, GABRQ, GALNT12, GALNT18, GBA1, GDNF, GLRB, HBP1, HEPHL1, HEXA, HSPA9, HSPB1, IL18, IRF7, ITGA3, KDM5B, LDAF1, LFNG, MCAM, MICALL2, MMD, MMP7, MVP, MYL1, NINJ1, NLRX1, NMNAT2, NOL3, NRAS, NRBP2, NRCAM, ORAI3, PCSK1N, PLD1, PLK3, POFUT2, PPIF, PRDX1, PRKCH, RAB11FIP5, RASSF5, RMDN2, RUNDC3B, SAA1, SAMD9L, SCARF1, SERPINA1, SIN3B, SLC15A2, SLC25A20, SLC25A4, SLC2A6, SLCO2B1, SMARCB1, SOD3, SORBS3, SP110, SPOCK1, SSC5D, STAT5B, STK11, SYNPO, THBS2, VAMP3, VGF, WDR37, YPEL3
Column: 41392_2025_2279_MOESM9_ESM.xlsx-100_Random_UP-List_94_UP

Genes (106): ABCA1, ACE, ACSL1, AGT, ALDH2, ARHGAP24, ARL4A, ATP5IF1, B3GAT1, BBC3, C1QL1, CAVIN1, CBLN2, CCN1, CDC50A, CDK18, CELSR2, CERS5, CHEK2, CLDN1, CMYA5, COL4A5, COL5A1, CPEB2, CSTB, CXADR, CXCL6, CXCR2, CYP1B1, DSP, ECHDC2, EFEMP2, EHD1, ENDOD1, FBN1, FRAS1, FRMD8, GALNT10, H2AX, HAVCR2, HBP1, HES4, HLA-F, IFI44, IFITM1, IFITM10, IGF1, IGF2BP2, IL6, IRF1, IRF2BP2, IRF3, ITGA3, KEAP1, KLHL3, KLK3, KMT5A, KRT7, LMNA, LMO2, LONRF2, LRP1, MAP1B, MCOLN1, MEOX2, MMP10, MMP12, NPM1, PAPPA, PCSK5, PIK3IP1, PLA2R1, PRICKLE2, PRRT3, PRSS22, PTCHD4, PTGER4, PTGS2, RAF1, RAMP1, RBM38, RGMB, RNF152, RRAS, SAA1, SLC15A2, SLC16A3, SLC9A1, SOCS1, SOD1, SOD3, SPON2, SRRT, STAT1, STAT5A, TFAP2A, TIAM1, TIMP1, TNFRSF10D, TOMM20, TTC29, TXNRD1, ULBP2, VCAN, WIPI2, ZC3H12A
Column: 41392_2025_2279_MOESM9_ESM.xlsx-100_Random_UP-List_95_UP

Genes (108): ABCA12, ACSL1, ACTA1, ACTC1, ADAM17, ANGPT2, ANOS1, ARG2, ARHGDIB, ARSG, ASIC3, ATM, ATOSB, ATP6V1F, BHLHE41, BID, BIRC3, BMP2, C1RL, CAV2, CBLN2, CCND2, CDKN2A, CDKN2AIP, CDS2, CEL, CHRNA9, CKB, CMKLR2, CMYA5, COL8A2, CROT, CXCL16, CXCL2, CXCL6, CXCL8, CYB561A3, CYFIP2, DGAT2, DOCK9, ECM1, ENO3, EPSTI1, FICD, FNDC1, FNDC4, GDNF, HEXA, HGSNAT, HMGA2, ICAM5, IFI44, IL18, IL1B, IL23A, IRF5, JAK1, KCNN3, KLHL3, KLHL4, LAYN, LGALS3BP, LMO2, LONRF2, MAOA, MAP2K3, MAP3K6, MAP3K9, MAPKBP1, MFN2, MMP2, MPZL3, NBEAL1, NSG1, OLFML3, OTUD1, PARP9, PDGFA, PDLIM1, PGR, PIEZO1, PLOD3, PMEPA1, PRDX4, PSEN1, PTGDS, RNASEL, RPS6KA6, RPS6KB1, SENP5, SERPINI1, SPINT1, STAT5A, SYTL4, TAGLN, TAP2, TGFBR1, TGFBR2, TIMP2, TNFAIP3, TNFRSF1A, TOX2, TP53INP1, TPM2, TRIM29, TRIM9, TXNRD1, XIRP2
Column: 41392_2025_2279_MOESM9_ESM.xlsx-100_Random_UP-List_96_UP

Genes (103): ABTB1, ACP3, ALDH2, ALPL, AOX1, APOA1, ARHGAP24, BAK1, BCL2A1, BGN, CASKIN1, CBX7, CCL7, CDIP1, CHEK2, CHPF2, CLDN1, COL24A1, COL8A2, CREG1, CRIM1, CSF2, CSPG4, CYBRD1, CYFIP2, DCLK1, DMKN, DNAI3, EFEMP2, EGR2, EIF4A2, FAM234B, FGF18, FGFR2, GAA, GABRQ, GADD45A, GATA4, GPNMB, H2AX, HIVEP3, HMGA2, HOPX, HSD17B14, HSPB7, HTR1D, HTRA3, IGF1, IL7, IRF7, ITGB8, KAT2B, KCNC4, KCNH3, KDM5B, KMT5A, LAMC1, LCAT, LDHA, LEPR, LFNG, LGALS3BP, LOXL2, LOXL4, LPP, LRP1, MAOA, MCOLN1, MEOX2, MTOR, MVP, MXD1, NMNAT2, NR3C2, OLFML3, PARP3, PIDD1, PLAT, PLAU, PLEKHA4, POFUT2, PPP3CC, PTGER4, RASSF5, RRAGD, S100A16, SCARF1, SCNN1D, SETD3, SHC2, SMYD3, SRRT, STX12, SYTL4, TGFBR2, TNFSF11, TSC22D3, TTC29, TXNIP, VIPR1, VWF, WNT3, YPEL2
Column: 41392_2025_2279_MOESM9_ESM.xlsx-100_Random_UP-List_97_UP

Genes (108): A2M, ABCA8, ABI3BP, ACOT7, ACP3, ACP5, ACTA2, ADAM17, ADAMTS4, ADM2, ALS2CL, ANGPT2, ARHGEF16, ARHGEF25, ATP6V0A1, ATR, BMP2, BNIP3L, BRAF, BSG, CCND1, CCNG1, CDK18, CDKN2B, CERS1, CLTB, CRABP2, CXCL6, CXCR4, DNASE2, EML6, ENO2, FASLG, FGF1, FNDC3B, FSTL3, G0S2, GBE1, H2AX, HOPX, HSPG2, IFIT2, IFITM10, IGF1R, IGFBP3, IL1RAP, KLHL21, KLHL4, KMT5A, LGI2, LMNA, LONRF2, LOXL2, LTBP2, MAPK8, MEOX2, MFN2, MMD, MMP24, MMP3, MSLN, MXD4, MYLK, NLRC5, NMNAT2, NOTCH1, NPPA, NSG1, PAPPA, PARP9, PIDD1, PLAU, PLEKHA4, PMAIP1, PMEL, PNLIPRP3, PPM1H, PPP3CC, PRRT3, PTGS2, PVR, PXDN, RCAN1, RHOA, RMDN2, RNF152, SATB1, SEMA3C, SLC2A10, SLC39A14, SLC52A1, SLC7A8, SMIM3, SPOCK1, SPON2, SVEP1, TFAP2A, TGFBR3, TGM1, THBS2, THEM6, TLL2, TNFRSF21, TSLIG3A, TSPAN13, VGF, WNT5A, ZC3H12C
Column: 41392_2025_2279_MOESM9_ESM.xlsx-100_Random_UP-List_98_UP

Genes (108): ABCA1, ABCA8, ACE, ADTRP, AGAP3, ALOX5AP, ARG2, ATF6, ATP13A2, BCL2A1, BEGAIN, C1QTNF6, C3, CAV2, CCDC80, CCL11, CCL4, CERS5, CHODL, CLPTM1, CST3, CYBRD1, DAPK2, DKK2, DRAXIN, EIF4A2, EYS, FICD, FOXO4, FRMD8, GALNT10, GOLGA8A, HEPHL1, HES2, HES4, HOPX, HRAS, IFI16, IGFBP3, IGFBP7, IL13, IL1RN, JUNB, KCNN3, KLHL21, LDB3, LDLR, LEP, LFNG, LGALS3BP, LGALS9, MAP2, MAP3K7CL, MEOX2, MICALL2, MMP11, MMP7, MMP8, MTOR, MVK, MYL1, NMNAT2, NOTCH1, NSG1, NUPR1, OAS2, OLFML2A, PDGFC, PDLIM1, PDLIM5, POSTN, PPP3CC, PROCR, PRRT3, RAB9B, RAC1, RALGDS, RND3, RPE65, S100A16, S100A4, SAA1, SCNN1D, SEMA6D, SLC12A4, SLC25A29, SLC2A12, SLC9A3, SLC9A7, SMAD3, SMIM3, SPRYD3, SYNPO2L, SYTL2, SYTL4, TBC1D9, TCP11L2, TMEM86A, TNFRSF10B, TP53, TP53INP1, TPM2, TTC29, TXNDC16, UPP1, XBP1, ZDHHC1, ZYX
Column: 41392_2025_2279_MOESM9_ESM.xlsx-100_Random_UP-List_99_UP

Genes (108): ABCA12, ABCA3, ABTB1, ACTA1, ACTA2, ALDH1L2, ALOX15B, ANO2, APOL1, ATP6V0A4, B3GNT2, BCL2A1, BID, BMP7, C1R, CASKIN1, CBLN2, CCDC88C, CCL2, CEBPA, CLIC3, CLSTN2, COL10A1, COL15A1, COL8A2, CREG1, CSF2, CSRP1, CXCR4, DDR2, DDX49, EFEMP2, EIF4A2, ERG, F10, FBLN5, FGFR2, FKBP10, FNDC3B, GAA, GHR, GM2A, HES2, HSPA4L, HSPB8, IL4, IL6, ITGA5, ITGA7, LCAT, LPP, LSMEM1, LTB4R, MAP2K3, MAP3K6, MAP3K9, MAPK3, MMP12, MSLN, MYH9, NECTIN4, NID1, NLRX1, NOL3, NOTCH3, NPEPPS, PIM1, PLEKHA4, PNPT1, PRDX4, PRRT2, PSAP, PTPRE, PTX3, RAB40B, RASSF5, REPS2, RORA, S100A16, S1PR5, SCARA5, SCD5, SIPA1L2, SLC12A4, SLC44A2, SMARCB1, SOCS1, SORBS2, SPP1, SYNPO2L, SYTL2, TGFBR1, TGFBR2, TMEM86A, TNFRSF10C, TNFSF10, TNFSF11, TP73, TRIB3, TSPYL2, UBD, UBR3, VASP, VWF, XIRP2, XPO1, YPEL2, ZC3H12C
Column: 41392_2025_2279_MOESM9_ESM.xlsx-100_Random_UP-List_100_UP

Genes (81): ACTL6A, ADIPOQ, AKR1C2, APOC1, ARID3A, AURKB, BUB1B, CASP8AP2, CCNE2, CDC25A, CDK4, CITED2, CKAP2L, CNTRL, COL8A1, DLGAP5, DMC1, DNAJC6, DUSP1, EFHD2, EIF3F, ESCO2, EXO1, FANCB, FANCC, FRZB, GAS2L3, GAS6, GTPBP4, HELLS, HES1, HK2, ID2, IDH1, IER2, ING3, IQGAP3, IRAK1BP1, IRS1, ITGA4, KCNJ8, LAMP2, MDM2, NEDD8, NEK6, NEURL1B, NOS3, NUDT1, PABPC1, PARPBP, PINK1, POC1A, POT1, POU5F1, PRIM1, PRKAA1, PRR11, PSRC1, PURB, RFC4, RFC5, RXRA, SCLY, SFR1, SGK1, SHCBP1, SLC6A6, SLFN11, SMTN, SNAI1, SPC25, TK1, TMT1A, TOP2A, TOX, TPRKB, UCP2, WDR82, ZFP36, ZFP36L1, ZWILCH
Column: 41392_2025_2279_MOESM9_ESM.xlsx-100_Random_DN-List_1_DN

Genes (81): ACBD7, ADCY3, APCDD1, APOBEC3B, APOC1, CASP1, CASP3, CCDC150, CCDC167, CDK2, CDKN2C, CENPW, CFDP1, CORO1A, CPAP, CTNNAL1, DIAPH3, E2F2, EIF4EBP1, ELK3, EMP1, ENOX1, EPHB2, ESR1, EZH2, GAP43, GLUL, HDAC4, HEY1, ID4, IQGAP3, ITGA4, KCTD3, KDR, KIF11, KIF4A, KIF4B, KLF4, LAMA4, LOXL1, MAP2K6, METTL4, MITF, MXD3, NDC1, NENF, NHERF2, NHSL1, NT5C, OIP5, PAICS, PFAS, PIF1, PPP1R15A, PRMT5, RBL1, RNF144A, RRS1, SLC25A5, SMARCA4, SMARCD1, SRF, SRGN, SRSF3, STK24, TACC3, TBX3, TERF2, TINAGL1, TMED2, TMPO, TOP2A, TP63, TPD52L1, TROAP, UBE2C, UBE2I, WASF2, WRN, ZFP36L2, ZPR1
Column: 41392_2025_2279_MOESM9_ESM.xlsx-100_Random_DN-List_2_DN

Genes (79): ACAT2, APOBEC3B, AQP1, ARHGAP19, ARHGAP33, ARHGEF2, ATG5, BUB1, CBX1, CBX5, CCDC18, CD93, CDK17, CENPF, CPM, DDIAS, DNAJC6, DPYD, DPYSL3, EIF3F, EPHB2, ERCC1, ERCC6L, ESAM, ETV1, FANCE, FOS, FOXE1, FOXP1, GGH, GMDS, GRB10, HES1, ID4, IMPA2, KAT6A, KIF20A, KIFC1, KLF2, KNL1, KSR1, LAMA4, LIX1L, LXN, MCM2, MCM7, MELK, NCAPH, NEDD9, NENF, NIPSNAP2, NOS3, PHF19, PIMREG, POLE2, PRIM2, PROSER1, PTGER2, RAPGEF4, RBM39, RUMY2, SCD, SH2D3A, SHISA3, SLC38A2, SNAI1, SOBP, SRC, SUCLG2, TEDC1, TERF2, TGIF1, TM4SF1, TRAIP, TSPAN5, TUBB1, TUBB4B, VAPA, ZFP36
Column: 41392_2025_2279_MOESM9_ESM.xlsx-100_Random_DN-List_3_DN

Genes (80): ACTL6A, AKR1C3, ALG10, BARD1, BRD4, BRI3, CALCA, CCDC167, CCNB1, CD34, CD93, CDK5RAP2, CDKN3, CEMIP, CENPI, CFDP1, COPS5, DDIAS, DDX10, DMC1, ELAVL1, EMILIN1, EPHB2, ESR1, FABP4, FGFR4, G6PD, GAP43, HASPIN, HIF1A, HNRNPR, HSPA5, ID2, IMPA2, KDM2B, KIF20A, LIMA1, MAP2K6, MCM3, METTL4, MSMO1, MSX2, MTHFD1, MYCN, NEK2, NES, NHSL1, NOC2L, NUF2, NUP35, PATZ1, PINK1, POC5, PRIM2, PRMT5, PSRC1, RHNO1, RHOB, RNF138, S1PR1, SACK1D, SH2D3A, SIRT2, SKA1, SLC38A2, SMC4, SPECC1L, SPRY2, ST6GALNAC3, TCF4, TICRR, TP63, TPRKB, TUBB1, TWIST2, UBE2I, UCP3, WRN, ZNF107, ZSCAN5A
Column: 41392_2025_2279_MOESM9_ESM.xlsx-100_Random_DN-List_4_DN

Paper: PMC12185702 (part 5 of 8)
